Paper: PMC9550876
Gene lists read by software from the paper's tables and supplementary files (Rummagene). Names were converted to human gene symbols, whatever the organism studied; row order is not kept.

Column: Table_2.xlsx-DECRGs-Supplementary_Table_2_DECRGs_between_the_RA_and_control_groups
Caption: groups ( Figure 2A ). Further, a total of 490 DECRGs were obtained ( **Supplementary Table 2**)  Click here for additional data file
Genes (489): GPRASP1, LONRF3, PPP3R1, DGKD, RBM4B, KANSL1L, PELI1, COL11A2, SNTA1, PRMT5, GALC, KLF9, DIAPH2, TENT5A, TNKS2, MECP2, NCKAP1, BDH2, AFF1, GATM, TMED9, UNC5C, SH3BP5, IL7R, ZFP36, PLIN2, CCNH, MEF2C, PKN2, MAPK8, NR4A1, IL6ST, CREBBP, BTRC, SKAP1, BMAL2, TOP2A, IER2, AKAP1, ID2, GPRC5A, BMAL1, HS3ST2, MTA1, RNASE4, IL21R, KCNJ15, NET1, RORA, AGTR1, ZBTB10, PNRC1, UTRN, BTG1, INSIG1, THBD, ILF3, WDR59, GSAP, ZFAND5, TUT7, FBXW11, THRB, NTRK3, BASP1, FCGR2A, MAPK6, PLPP3, TOM1L2, INPPL1, SNAI1, UPF3A, PLEKHH3, IFNAR2, ELOVL5, IL6, LEMD3, LDLR, GM2A, LDB3, ATF4, VEGFA, PPP1CB, FBP1, FERMT2, PHLPP1, ISYNA1, KLF4, GSTM5, PPARG, SYNJ2, KIF13A, CYP27A1, TGIF1, ABL1, CHN1, HAS1, MAFK, DUSP4, SELPLG, SOCS3, DDX21, ARID5A, CRYM, NPAS2, ATF3, ARID5B, MYC, CST3, CD14, PPP3CA, OPRL1, NOP2, ADM, GLOD4, STX7, IL6R, SMAD7, SIK1, NR1H3, EGFR, SAXO6, GEM, YTHDC1, MFAP4, ABCG1, NDRG2, ZFHX3, PPP2R5C, MAFG, CTSF, RABGAP1L, FBXO21, P2RY2, PLK3, SF3A3, IL2RB, HPSE, DHCR7, COG5, GLRX, TMX4, BRWD1, RLF, NR4A3, NUMA1, IGF1R, VAPA, TSC22D2, SLC29A1, RNF126, JUND, NUFIP1, JAK2, HBEGF, BTG3, IER3, TLR8, SKP1, SARS2, LRRC17, PROS1, RCBTB2, NAMPT, SLC25A36, ATP6V0E2, RND3, SF1, CHPT1, FOXO3, SMARCAL1, ITGA5, TSPYL2, UAP1, SMARCD3, MEIS2, NFIB, ERBB4, IL15RA, FAS, SAT1, ZFPM2, FAM131A, APOB, AAMDC, NFIL3, ANGPTL4, EML4, CIAO1, CCNL1, IFRD1, PSMA5, PLXDC2, CD40LG, TBCEL, SRSF11, EGR3, ZER1, STARD7, UBC, PRF1, CCL5, CHD1, MPST, BHLHE41, PLEKHB2, CD46, CEP68, NREP, TUBA1B, FAH, TFB1M, RNF4, PEBP1, ANXA9, CD58, SLC15A2, KDM6B, KLHL21, NUP153, GSTK1, BRD4, RANBP3, TUBG1, TMEM131L, DHX9, C3AR1, TOB2, GADD45B, GADD45A, NOD2, LARP6, KCNMA1, AQP9, TXLNG, USP36, ADAMTS9, RUFY3, DYRK3, LMO3, TRIB1, AHR, TMEM8B, PFN1, CDS2, GSTM2, MARF1, HERPUD1, CDC16, NCF2, PPRC1, NAP1L4, ELL2, SMIM14, MARCO, FXYD1, PXDC1, IRAK3, IL2RG, GLUL, ACKR3, PSMD14, TWF2, TYMS, SIX3, DCAF16, LONRF1, DLC1, SYNDIG1, LEP, DBP, JUN, SDC4, KLF6, BLVRA, PAWR, FRYL, CSF2RB, HNRNPU, HEMK2, ABCA8, TGFBI, CHEK1, ECHDC2, LIF, RRP1, PPP1CA, GPS1, EBF2, PTEN, MAPK13, ALOX5, RHOG, MX2, GNA11, PIK3R1, RALGPS2, PPIF, ACACB, NXF3, BMP4, AKAP12, DNAJB1, KIT, SPARC, EGR1, MAP3K13, CX3CL1, NXT1, MARCKSL1, NAALAD2, SOX5, RARA, IL36R, ARMCX1, HCK, MAFF, CAB39L, GHR, CEBPD, IFT70A, PER3, SLCO4A1, SUMO3, EIF4B, QKI, DNALI1, AHCY, NDEL1, RBMS1, PPP1R15A, TRHDE, WDR74, CTSO, RUFY2, SRSF3, MKNK2, MAT2B, NPRL2, RBPMS, TGFB2, FAXDC2, IL10RA, CLCF1, MAPK1, ATP8A1, WDR43, MC3R, PDE1C, TBC1D8, SOCS2, HEBP1, BAG3, CRTC1, BMP5, APOBEC3F, ETS2, KLHL27, CHD7, PDE8A, SPATA6, CSF2RA, ELL, ERF, ISG20, ADAMTS1, NFIX, TTC28, NRIP1, CHMP1B, NFKBIA, BPGM, ULK1, FOSL2, PPP2CB, FOSL1, SFSWAP, NDRG3, SPAG9, SRF, CCN1, RAB21, BBS1, IL1B, H2AZ2, ADIPOQ, MKRN1, CTSB, P4HB, TOB1, GSTA4, KLF15, MED13L, PTPRC, MTR, ST8SIA1, CEBPB, RAN, ABLIM1, NOCT, SEMA6D, ITPKC, TLR7, CREBZF, MTF2, CD47, THBS1, NR3C1, PFKFB3, SLC19A2, CHKA, HNRNPDL, CDKN1A, EZH2, PRSS23, AFF4, TIPARP, AR, GTF2IRD2B, INSR, PHKB, HDAC1, PIGA, LRCH1, PRKAA1, UBR2, HNMT, SFPQ, NPC1, ADORA1, ADNP2, ID4, SPRY2, SCML1, RIGI, PGAP1, NLGN1, TBL1XR1, B3GALNT1, SPTBN1, HNRNPA0, IL2RA, ZBTB16, HIRIP3, DDR2, SENP7, CCR1, WNT5A, SRSF5, PIM1, STOM, STARD13, GFRA1, ARMCX6, FBXW4, HLA-DMA, ALDH2, VPS39, OPN3, POLR3C, MALT1, PMP22, U2AF1, EBLN2, S100A11, RNF122, NCOA4, MAST4, FGFR1, CYBRD1, IL27RA, PTP4A1, ARID3B, DHRS3, OLFML1, DUSP1, KLHL20, KLF10, CTF1, MAGI2, FKBP11, RERE, PRKCB, BHLHE40, FZD1, PPARGC1A, THRA, CRYAB, RGS16

Column: Table_1.xlsx-Sheet1-Supplementary_Table_1_CRGs_were_collected_from_CircaDB_MSigDB
Caption: addition, 2,091 CRGs were collected from the databases CircaDB (http://circadb.org) and MsigDB (https://www.gsea-msigdb.org/gsea/msigdb) ( **Supplementary Table 1**)  Click here for additional data file
Genes (1964): SF3A2, HSPA8, STX7, CLPX, STBD1, G6PD, FIGN, NEMP2, DMKN, ROCK2, ACVR2A, PGR, ABHD16B, POGZ, TGFB1, INPPL1, GFRA1, ADM, PPP1R3C, GSTK1, TMX4, CPED1, NFIA, SELPLG, PHF13, SRC, IL7R, TMEM67, FREM1, LYPLAL1, NME1, PIK3R1, MARF1, KCNJ15, MED13L, PLAU, LRRC75B, MFAP4, GFOD1, GAPDH, SUV39H2, CMTR1, PNRC1, PEX1, LRRC17, TTLL7, MYF6, CREBBP, VPS13B, RELB, NFIL3, UBR2, NAMPT, BBS9, MCAM, CFAP91, TTC32, HGS, BNIP2, FZD1, CCT3, QKI, IMMP1L, CDK4, FBXW11, PLAAT1, DDHD2, AAMDC, ABCG2, CD58, CRTC2, AEBP2, NRBP2, ANKRD39, CEP83, KIF13B, TRPC1, VMA22, COLGALT2, SGMS2, CLASP2, IL2RG, TRAPPC2L, RGS3, TNFRSF10B, RAB21, PPARD, NDUFS7, ICOSLG, DNAJC19, LARP6, DDX5, SLC10A1, DSE, ULK2, ZBTB37, MPL, RCAN2, FJX1, TBL1X, HGSNAT, ASIC1, MYLK, STARD4, AMOT, CDIP1, CNTROB, SESN2, QTMAN, BRAF, UBA52, FMO4, PLA2G5, H2AC8, CENPC, HIBADH, ARID3B, RENBP, NPRL2, MAT2B, CDKN1A, ARHGAP28, PCSK2, PPP3R1, PXDC1, RAB13, FAM217B, FAH, SUMO1, SH3RF1, GFPT2, RABGAP1L, HNRNPD, FAM131A, PLA2G4B, ICOS, FXR1, SERPINB13, PPP1R9A, DPY19L4, PABIR3, RAPGEF6, MTNR1A, CAPRIN2, SFPQ, SNAI1, MTA3, BRD4, MAPK12, SLC4A7, PHLPP1, USP2, NTRK1, USF2, ERC2, CCNH, ARVCF, TMED4, MAGI2, EIF2AK3, HDAC1, TYMS, PRKDC, GADD45B, DTWD2, ALDH1A1, TMEM131L, ANKRD36C, BRWD1, SSBP2, BACH1, UHRF2, NSMCE4A, UCK2, DUSP19, JUND, SLC29A2, KLHL22, G0S2, EPS15, ARID4A, POMT1, CUL1, IL1B, NDEL1, FAT1, INSR, MAPK7, PLK3, KCNJ3, GHRH, THRB, CDPF1, PTPRB, PDLIM7, PTPRA, MAFK, CAB39L, NPHP1, MDP1, LGR4, LTBP3, STOM, HFE, HIF1A, XRCC5, OBSL1, ARMCX4, CXCR1, PRCD, SETDB2, DNAJA4, CD14, MAPK10, SLC7A5, RALGPS1, TNFRSF11A, PPP2CB, CYSLTR2, CKAP4, RORB, COL9A3, NRXN3, TPRG1L, GAB1, SLC10A2, FOXO3, GAS2, IFT38, EPHX1, AFMID, TMED9, DDC, ZBTB10, TCP11L2, USB1, PROS1, CASP9, BNIP3L, NR1D1, RIGI, GLT8D2, IFT81, ANGPTL4, STMN1, NSUN6, KCNH7, ELP2, KLHL20, MOCS2, TMEM88, UBL3, RNLS, GLO1, FBXO21, ECHDC2, ABHD17B, TCEA2, CLCF1, HCRTR1, DHX9, HMOX1, TET2, ULK1, KAZALD1, ADORA2A, PPIF, NUMA1, BCAS3, MATN2, ASPA, BMP5, RBM17, NONO, ADGRB3, ANKMY2, CHSY1, ETV1, SOX5, PPM1L, C5AR1, SEMA5A, CHADL, JAM2, MAP2K3, NBL1, TOB1, UCK1, LRRC20, ITPKC, ULK4, EXD3, RNF152, MBOAT1, SMYD3, SMIM10, SMAD4, S100A11, MINDY1, OSMR, OPRL1, CHAC2, PNMA3, OPN4, UPF3A, MAP4K4, ILF3, ANKRD36, SIK1, TMEM25, PER1, DHRS3, SERPINB9, GATM, ZFYVE1, C1QTNF2, CIMAP3, COL21A1, TRIP4, MPP1, GALNT11, ADAMTSL3, SMARCD3, TLR2, ZC3H7A, LCOR, CTSF, FBXL22, CHD1, LEFTY2, SELE, SIRT1, RBMX, GUCY1A1, IFT74, P2RY2, EPAS1, FGFR4, EGFR, ALDH5A1, PNMA8A, EPHX2, DKK3, TNRC6C, BEX4, ERBB4, U2AF1, EPHA4, CNNM4, KLHL30, DZIP3, PLEKHM3, MEF2D, RNF43, LMNB2, ATXN7, SPTBN1, SPG7, IFRD1, ISYNA1, CHERP, IWS1, EEF2K, TRIM45, KLKB1, TMEM108, INSC, NOM1, GIMAP5, EIF4A1, NR4A1, TUT7, KIAA1328, SESN1, RORA, GPBP1, EFCAB7, RNPC3, IL27RA, PTPRN2, TBC1D5, PFKFB3, HIVEP2, RNASE2, FOXJ2, CEBPD, RBM4B, PPM1A, MAPK4, ID2, MC3R, COL24A1, CCDC152, SSX2IP, AR, PPP2R3A, TOP1, GNAQ, MXI1, CEP95, GLOD4, ABCA1, PDE4DIP, PLCD3, PRKAA2, PPP1R26, ATP6V0E2, PLEKHH3, SOX7, DENND10, NAA25, COL28A1, SNRPG, MTOR, REL, NR3C2, NLGN3, IGIP, GALC, NOP16, RAPGEF5, JMY, YTHDC1, SLC25A45, LEP, PURA, ARHGAP6, CHRNB2, RANBP3, RASA3, BEND5, PROX1, APOM, SEC16B, ARHGAP21, KPNA5, BOD1L1, SCML1, PARP2, GARNL3, HELZ2, IL6ST, CORO1C, H3-3B, CRYM, CSNK1E, BRF1, WDR48, GABARAPL2, DDX21, NOP2, FOXK2, PTPN1, FRYL, CSF2RB, SPAG16, ARL10, SMIM19, FGFR1, PHLDB3, NFE2L2, RERE, ADGRF5, SCP2, AS3MT, PTPN4, PXDNL, TSC22D3, EIF4G2, DHCR7, CEBPB, SINHCAF, IFNAR1, CREBRF, MOB3B, CHD2, BLTP1, RUFY3, HLA-DMA, LMO7, LIFR, WDSUB1, FN3K, MTFP1, CD9, HERPUD1, TFB1M, GTF2H5, NFYC, SPAG8, SBF2, TP53INP2, FBXO3, RICTOR, PERP, TSPOAP1, GSTM4, KMT2E, PTEN, PELI1, GRIK2, ZER1, EPHA7, PCMTD2, ANKRD44, SELENBP1, MTNR1B, FMR1, AIG1, RLF, B4GALT5, ZBTB3, ENO1, TMEM132B, ORMDL3, TSPYL2, TOM1L2, SLC20A1, SERPINB2, TLR4, CCDC102A, COQ3, ZFP2, CHPT1, CA14, KBTBD7, MAST4, IDNK, CARF, FOXK1, RASSF9, PPP1R13B, WDR27, TCEA3, MAPK14, CRYZL1, CCNG2, GCLM, LATS2, PSMD14, SYNDIG1, EZH2, UVRAG, MX2, S100A4, ISOC1, CD1D, NRF1, ICAM5, HDGFL2, STK40, ABCG8, TPH2, PPFIBP2, SRSF11, ID4, XPA, UGP2, CHD7, PIGF, BTG3, TK2, SPHK1, ARNT2, MIDN, ZBTB16, PAPLN, SSH3, NECAP1, ATR, CFAP70, GRIA1, CUL4A, ITFG2, PRMT7, CCL5, ID3, CHD9, PPP1R1C, FOSL2, CTSO, MTR, FAHD2A, OTULIN, RAB37, IL20RA, PXN, PF4, PASD1, USP51, LRRFIP2, CNKSR3, CFL1, TOB2, KIF13A, FADS1, BMF, NEK3, MLST8, ZFP14, NUFIP1, L3MBTL4, LRRC37B, UNK, TOP2A, UBR3, DCBLD1, GTF3C5, PLEKHG3, MAPK11, ARMCX1, TMEM116, SREBF1, CDAN1, DYRK1A, MT2A, APOB, CST3, RBM4, SYT15, DUSP2, WDR5, NMS, FANCL, AGAP5, CNTLN, CTDSPL2, TNFRSF1A, USP24, FARP2, MSRB1, PRKCG, HDAC2, AP1AR, DMAP1, PBXIP1, AMT, AP4S1, CTPS2, DUSP28, METTL25, PICALM, ANKRD16, SCN7A, OSGEPL1, ZFP36, CETN3, KLF4, SPIN2B, TGIF1, RNF187, GALT, GGTA1, LRRC27, RBL2, OAZ2, NCOR1, DST, MAFG, IL3RA, PCMTD1, PMM1, UTS2R, MEDAG, INHBA, TST, RIOK3, VPS37B, CCNL1, PLCL1, HNRNPA0, EPB41L1, RRP1, TDRD3, WNT9A, TMEM144, NMRAL1, FOSL1, RPRD2, HMGCL, DYRK3, AKAP9, DCAF16, METTL3, EEF1AKMT1, FBXO40, SCRN2, FAM133B, KLHL40, MGMT, MPHOSPH10, CEP120, HOMER1, GPCPD1, MED1, ZCWPW1, RNF207, MEIS2, ANKRD12, OGT, TRIP6, ANKRD23, FGF19, WNT5B, GNA11, DRD3, DGCR6L, CX3CL1, OSBPL6, HNRNPU, ANKAR, NOP53, AZIN1, BTBD8, KLHDC1, ANPEP, FAM228B, TXNDC16, MARK3, SRPK3, SMIM8, MLC1, SERP2, TTC17, SFXN1, TLR7, RBPMS, HNRNPDL, UTRN, RAB12, NRXN1, MAPK1, CARM1, WDR91, NREP, CCDC191, KIAA1217, ACKR3, METTL1, DPH6, SUV39H1, ZMAT1, SMIM14, BPTF, ATF5, PGM5, JAK1, TUBB3, CADPS, PRF1, CEP112, CLOCK, FBXL3, DOP1A, PDIA4, TLR8, HM13, TRIM33, SRM, ANKRD6, NDRG2, RALGPS2, IL10RA, KLHDC2, PCYOX1, DVL2, IRAK3, DOT1L, OLFML3, DGKD, CD34, RAB33A, AMY2B, CDR2, RASSF1, LGALS3, DNAJA1, KIZ, ARL5B, NTRK3, TPCN1, C1QTNF7, SLC9A3, NAP1L4, MICU3, PLEKHB2, TTC8, PPP1R21, EIF4B, FGD4, TMBIM1, KLHL21, LONRF1, RAN, APOBEC3F, BBS2, CILK1, MITF, TLE1, AGO1, STAT5B, HES4, ACSL1, RCCD1, NFIB, CRYAB, ADD1, SLC6A4, AKR7A2, SLC2A4RG, NCF2, QDPR, ZFAND2A, GLRX5, TNRC6A, CHEK1, LIG4, C2CD5, MAP3K14, VCAM1, SDCBP2, NNMT, ANKRD13C, TMEM240, DNAJB14, CSF3R, COQ7, SC5D, ITPR1, MALT1, NUDT6, SKAP1, HBEGF, ARHGAP15, MAPK9, CCDC6, TBX5, ZSCAN2, EXTL2, RGN, BMAL2, RNF149, CREB1, CTPS1, CD93, IL15RA, PLAUR, SPSB4, RNF122, PTPA, PEX7, REV1, UROD, RXRA, AKAP12, NKRF, PLD6, PDE8A, RAB28, RARB, ATOSA, LDLRAD2, AKAP7, NCAPH2, SAXO6, N4BP2L2, MRPL12, VPS13A, PNMA8B, YY1AP1, CBX7, BICRAL, CEP44, DAZAP2, PLAG1, ADGRE2, HNF1B, SNIP1, FAM149A, PYROXD2, ELL2, RIPK4, PLEKHA6, ERMARD, ACBD4, GALM, MED15, PGAP2, PUS10, TAF1D, KCNK17, GPRASP1, CCL2, STARD7, DEPTOR, ZBTB44, PANK1, RIPK2, SETBP1, F2RL3, PKN2, GRB7, TXLNG, CCDC28A, BTG1, TMEM143, HEBP1, METTL17, THNSL1, CREB5, GTF2IRD2, TGS1, MAGED1, VANGL2, RNF182, EGR3, BTBD9, GSTM5, TWF2, CNOT2, ATF4, P4HB, POMP, ZC3H6, SLCO4A1, FBXW4, NCKAP1, JAK3, PLD1, GABPB1, NRIP1, EMD, ITPRIP, DAPK2, STARD13, ANKS1A, GPRC5B, CHI3L1, SOX15, PPP1CB, ARHGAP42, NR2F6, IL1RAP, NR4A3, FOXRED2, MFSD11, IFNLR1, MAPK13, IL18RAP, ZZZ3, SLC16A12, CEMIP2, ARHGAP8, TNFRSF1B, MMP19, USP46, BMAL1, ACOX2, ECH1, DRD1, ICA1L, CIAO1, PPP1R18, ERF, SLC20A2, TAB2, MICAL3, AGRP, GABPB2, SPPL3, AKT1S1, ABLIM1, EDA, ITGA8, GSAP, SNX15, CRH, HAPLN3, TARBP1, PHF3, BEX3, QPRT, GFPT1, CXCL1, FAS, STK33, PLSCR1, PTPRD, TPH1, RBM24, AFF4, TIMELESS, MTA1, IRAK1BP1, ARMCX6, PMPCB, ADA, SBNO2, HCK, SLC22A4, SEPSECS, RBM25, CYP27A1, CARTPT, DTX3, GSTP1, PSTK, ALDH1A2, CPEB3, FKBP11, FHL1, CDS2, C3AR1, ADAMTS13, OSCP1, TEX10, AHCY, SLC26A11, PPP1CA, CSF2RA, WDR59, ARGLU1, RCOR3, ISG20, SPATA7, LIN9, GPS1, BIRC5, DUSP1, CHIC2, ARHGAP29, KDM6B, MYBBP1A, PHC3, INTS6L, NFATC1, FERMT2, CTF1, HS3ST1, NXT1, AKAP1, SRF, WNT5A, TBCEL, CCDC146, SIX3, DIAPH2, RAI1, ROBO2, SMARCAL1, PPP1CC, CREBZF, SMAD7, ITGA5, CDKN1C, RBMS1, CCAR2, PYGB, PIWIL4, F10, PER3, FCGR2A, MTUS2, BDH2, PTPN21, CIPC, CBX3, COG5, NDRG3, NCOA2, HECTD4, TNKS2, BAZ2B, KDM5B, CKB, FAM13C, SALL2, GLI3, CREM, KLHDC3, RNF138, SNX29, GPRC5A, SPRY2, PPP3CA, IL2RB, ERMAP, NKX3-1, SARDH, PPARG, UBE2E3, LRRC31, N4BP2, REPS1, COX6A2, FAXDC2, KCNMA1, HERC5, TLE4, BAMBI, PSIP1, TSC22D2, ADAMTS4, PIAS3, POU2F1, IER3, ASB10, GHRL, GSTM3, SENP7, PHKB, AP1M1, KLF15, CABLES1, PGLYRP2, ERCC1, CD63, VMP1, SPTLC3, SH2B2, SLC25A19, MPST, GNAI1, ANXA9, TMEM94, CRY1, TMC4, LMNB1, FRS3, ALDH2, RHOG, KLF13, ARHGAP12, RND3, MAU2, PAK6, VEGFA, COL4A3, NPC1, RFTN2, FAM181B, HS3ST2, SUN1, HDAC3, HEMK2, KIAA1614, NDFIP1, NCOA4, KAT6B, SLC25A36, ABCA8, GET1, PTGDS, TMEM65, CNTFR, JMJD1C, COL7A1, IL4R, NINL, CCDC28B, SH3BP5, GPATCH1, ST8SIA1, FSD2, COMMD4, IL2RA, NPNT, GPSM1, BBS4, GM2A, TRHDE, CYP2U1, ZSCAN18, MKNK2, PROKR2, OLFML1, SRSF3, LRCH2, TGFBI, CHRM1, CDC16, RNF126, SIRT4, CCR1, PPP1R3D, IDI1, CHN1, TUBG1, ABCB11, LIMCH1, TENT5A, NR1H3, GHR, EIF5A, FAM227B, DNTTIP2, FBP1, RBM38, NCOA6, METTL27, F2RL2, SDF2L1, OLR1, LRRCC1, MRPL17, PEBP1, MRPL43, ATF3, SLC15A2, HBP1, PPARA, STARD9, CYBRD1, PIM1, NTNG1, ZBTB21, POLR3C, ARHGEF26, PIGA, LDAF1, PRTFDC1, NDN, FPR1, MARCKSL1, MAL, TENM3, PROK2, SNURF, EVC, SMIM11, SAT2, KIF22, ACTN2, DUSP10, CYP4X1, DPH1, FOXJ3, FAM13A, PAQR3, ADAP2, BCL3, GPR4, MAFF, CLDN4, COL11A2, PDCD4, DBP, CHIC1, AGTR1, EID2B, IFNGR2, ICAM1, POP1, GADD45A, SLC12A6, AGTR2, ARHGAP33, SPARC, SPECC1, PBX3, HAS1, LDB1, RTTN, PARD3B, BASP1, TIPARP, USP12, MLKL, RSPO1, BHLHE41, LARP4B, TRIM28, ADIPOQ, ABCA6, NAP1L5, ADAMTS9, CACNA2D3, NCOA1, ACAD9, IL6R, MB21D2, TRERF1, RASL11A, CHD6, SKP1, FAM78A, CNOT6L, FNBP4, FGF12, GOLGB1, CRTC1, ABL1, MDM2, NR1D2, LONRF3, IPMK, YARS1, MAPK3, CADM2, SEMA6D, SESTD1, STAT5A, ENAH, TMEM129, CPT1A, SLC16A6, GSK3B, DNMBP, TNFAIP2, WDR36, ATG14, HNMT, DHRS12, FAM117A, PTGES, TMOD2, COX4I2, R3HDM2, PLXDC2, GCC2, CXCL8, CDRT4, KDM5A, IFNAR2, HMGN5, MYL6B, INO80E, SCAF8, ZBTB4, IQSEC2, MECP2, PROK1, SERPINE1, ELOVL5, FXYD1, SENP2, ELL, AGO2, RNF4, RSPO2, GSTA4, TESK2, TM4SF1, ADNP2, SLC29A1, SMURF2, ARRDC3, GARIN5A, RPS27A, DCUN1D3, PKD1, SETD7, HILPDA, UBE2D4, NT5DC3, MTF2, SLC40A1, DOK6, H2AZ2, ANKRA2, ZKSCAN8, SF1, OSBPL9, NKX2-1, NXF3, ARID4B, EID3, CYP1B1, RGMB, ADORA1, GNA15, ZHX3, NME3, DYNC2LI1, UBXN7, DCAF8, GEMIN8, RNF38, CMBL, RUNX1T1, NOP58, PTPRC, FOXP1, MIDEAS, HPSE, ADCY1, PRSS23, RHOU, IL36R, NOD2, DUSP4, PFN1, RNASE4, KLF10, NOCT, ZCWPW2, CLU, LDLR, XRCC6, SHPRH, FAM219B, FAM185A, COQ4, MYOZ3, JUN, BTRC, MAGI3, BPGM, MVB12B, IGSF8, GSTM2, PPOX, SMO, ERBB2, UACA, DDX46, TRIB1, EFCC1, BLVRA, RPS6KA5, POLR3A, IL12RB2, EGR1, ZMYM3, AFDN, KMT2A, ABCA10, CACNA2D2, PLPP7, HNRNPAB, KIT, DCUN1D2, CTSL, CLDN5, HYCC2, SYNPR, PRKCB, TEAD1, RARG, NET1, TSNARE1, NPY2R, TUBA1C, SLC25A14, MAP7D1, EPHA2, OGDHL, UGDH, CYRIA, PAX4, P2RX1, NOS2, ATP1B3, LMO3, MYC, ESYT2, OTOGL, USHBP1, PSMC4, ZBTB8A, TP53, RRAGD, MBTD1, HORMAD2, MED26, STAT3, SFTPC, PRKG2, FHIT, SRPRB, STAR, PSMA5, SARS2, IRAK1, CHST10, PDE1C, BBS1, NPM3, TSLP, ATP6V1H, CCDC106, H2BC15, NAALAD2, GATAD2B, IL10RB, TUBD1, UCP3, CYS1, CIART, PPARGC1A, MARVELD1, ARID5B, TEF, PAWR, SDE2, GTF2IRD2B, DSTYK, CRX, GLRX, CAPS2, TPTEP2-CSNK1E, MBIP, RSF1, SAMD12, SNRPF, ARHGAP26, PLK2, ATP8A1, DRD4, CLYBL, PPP1R15A, THRA, TIAM1, MTTP, CDK2, NGFR, CSGALNACT1, HMGN3, SLC2A12, DNAJB11, NME1-NME2, TGFB2, LEMD3, ABCB1, PTPRT, POLR2H, PANX1, CCDC183, AHR, FUNDC1, HMGA1, HCRTR2, TBL1XR1, ANG, ATG2B, TH, NUP153, RAB30, IL21R, PLPP3, CNNM3, THBD, BYSL, SHC1, COL4A5, AFF1, SEMA6C, SSPN, GPR3, TRAF4, CCN1, MOB1B, RUSC1, PRDM6, GRHL1, THBS1, ACVR1, GPRASP2, MROH7, GCLC, TUB, USP36, SOCS3, CEP68, INO80C, PKM, EBLN2, PNP, KLHDC9, SLC25A42, CLK4, MAMLD1, TCERG1, ARHGEF28, IFNGR1, GANC, USP3, VN1R1, IL5RA, SOX14, CD47, INO80D, VAPA, ADSS1, NLGN1, PAAF1, RNF217, EBF2, CRYL1, BAG3, ZFHX3, SMURF1, PDGFRA, ARID2, WDR43, TUBG2, SERTAD1, IER2, SMG1, BST1, PIK3IP1, CSRNP1, ARID5A, TTC21B, QSOX1, SENP6, SNTA1, PPP2R5C, SLC2A3, FBXL2, PSMA4, ETS2, F7, CHKA, ARNT, ABCG5, RAPGEF4, NFIX, DNALI1, SKA2, IRF1, CDKN1B, LSMEM2, ETFBKMT, CDNF, KDM3B, MAMDC2, HEATR5B, ARMC2, TYK2, APH1B, KLF6, BHLHE40, MARCO, TNRC6B, CCL20, CYB5D2, ELF2, HSPA6, CDA, NXPH3, POLR1G, CCNT2, NLRC3, RGS1, CLN8, NR2C1, TNFSF12, ZMYM2, SFSWAP, CAVIN3, MAGEL2, NEK10, INSIG1, RCBTB2, FLRT2, CD40, BMP4, AP2S1, DRD2, TONSL, NUDT12, UBC, IL9R, PPBP, ZFR, TTLL3, ALG3, FAM76A, HCFC1R1, ZFPM2, SCAPER, RORC, SEC61G, ALDH7A1, ERRFI1, ENG, TTC28, RD3L, STC1, RGS9, CCDC125, CDC42SE1, ZC2HC1A, MAPRE1, FAM8A1, PLEKHH2, ACACB, PPIB, MET, FBXL17, FOXN3, MED13, ELOVL3, NME5, RAVER2, SLA, AHNAK, RCE1, BANF1, TGFB3, BPHL, SYNGR3, SLC1A7, ATF2, RGS16, PLXNA2, ALS2CL, LDB3, PPP2R3B, MKRN1, TUBA1B, PNPLA7, USP30, CD40LG, KLHL27, SAT1, CEP350, CNOT9, ADGRA3, COG1, GPRASP3, CTSB, DSC1, LFNG, MAMSTR, ATP5IF1, SWT1, VASP, INPP5J, TACC1, RASA1, TMEM140, IFT70A, LRRN3, ZSWIM6, TSC2, PRSS35, UPB1, IGF1R, SDHAF3, GNAO1, PPIA, ZBTB2, WEE1, PLA2R1, RELCH, SNRPN, NRG1, PLEKHG2, TASOR2, THBS2, IL22RA1, MIGA1, KDM3A, MAML3, ANKLE2, JAK2, SAYSD1, HYLS1, IER5, TNS1, CEP295, MEF2C, AFAP1, RNF103, SRSF5, CHDH, TMEM17, SDC4, SIN3A, PLEKHG1, PSMD12, IL33R, CRTC3, PRRT1, DIXDC1, NAGLU, IGSF11, LRRC39, GGCT, FBXO33, ZDBF2, COA5, PLCH1, STX11, PTP4A1, SH3D19, GAB2, THRAP3, B3GALNT1, TREM1, RGS11, TMCC1, NR3C1, KANSL1L, AANAT, ABCG1, MAP6, LIF, FAM117B, HLTF, UGCG, CCDC180, TAB3, SAPCD1, CRACR2B, ADAMTS1, GEM, ACSF2, RPTOR, MAPK15, UBE3A, WDR77, HYKK, SLC19A2, SREBF2, LSAMP, IL20RB, CSNK1D, AFF3, CHST12, IL6, ZFAND5, IL11RA, HTR7, SUMO3, NDUFB4, KBTBD6, DENND6A, PRKAA1, TXN2, ZFYVE21, RREB1, RBM43, TIE1, PMP2, SLC35F1, ETV6, SYNJ2, EML4, CYP1A1, ERCC3, CBLC, PML, USP40, MAGED2, MAPK6, PLEKHA5, DNAJB1, AURKC, CTNNBIP1, FNIP2, NTM, TBC1D8, MAPKAP1, RUFY2, PRMT5, RAD9A, HAND2, HLF, NPS, SETX, KLF9, RAB40B, UBA7, SKIL, RGS6, TFPI2, CD46, SOCS2, DCAKD, OPHN1, EMILIN3, KCND2, PRNP, BCAT1, DDR2, THYN1, SPAG9, CCBE1, MAPK8, TFDP2, ADH5, AVP, UTS2, SPATA6, IGFBP3, GNL2, PLIN2, ELF4, GLUL, NSUN2, ANKRD46, TIMP2, ALOX5, PGAP1, IVD, INTU, COL13A1, GFRA3, SH3TC2, SYDE2, PDGFRB, UBB, SANBR, ATOH7, LRCH1, GOLGA8B, YPEL1, DLC1, NANS, OXR1, NMNAT3, SNRPD1, WDR74, NEK11, TFEB, HDAC5, AQP7, CYP7A1, TMEM8B, PGBD4, MORC3, CRY2, PER2, NFKBIA, CBY1, PRDM5, PPRC1, HIRIP3, ZDHHC18, XRCC4, SELP, EP300, MAP3K13, ASB16, LMNA, ERBB3, UAP1, RALYL, SF3A3, SLC23A2, LYRM9, KLHL38, OPN3, CELF2, CHMP1B, PMP22, SPTAN1, FEZ1, EOGT, CDC14B, AQP9, RARA, NAV3, NUDT7, VPS39, SGSH, PDZK1, UNC5C, F2R, NPAS2, PSPC1

Column: Table_3.xlsx-hub_genes_in_green_module-Supplementary_Table_3_Candidate_hub_genes_in_the_green_module
Caption: intersection of 490 DECRGs with 29 candidate hub genes in the green module ( **Supplementary Table 3**)  Click here for additional data file
Genes (29): GADD45B, CCN1, MYC, CDKN1A, CCNL1, ZFP36, RGS16, SOCS3, BHLHE40, IER3, NR4A2, PTGS2, ADAMTS1, EGR1, JUNB, NFIL3, PIM1, LIF, MAFF, FADS3, FOSB, NR4A3, EREG, NR4A1, PPP1R15A, ATF3, FOSL2, LDLR, VEGFA
